Paper: PMC3097990
Source: Rummagene, which extracts columns of genes from supplementary tables. Genes are given as human symbols even where the study used another organism, and not in the table's order.

Column: bhq219.nxml--Gene
Caption: upregulated at the anterior pole of the neocortex compared with the posterior pole (see **Table 1**)  Regionalized expression of genes in the human neocortex 8–12.5 PCW from Affymetrix gene chip studyProtocadherin 17S100A10ER81SRGAP1ROBO1CNTNAP2CTIP2
Genes (6): BCL11B, ROBO1, S100A10, CNTNAP2, SRGAP1, ETV1
